Paper: PMC12219831
Gene lists read by software from the paper's tables and supplementary files (Rummagene). Names were converted to human gene symbols, whatever the organism studied; row order is not kept.

Column: 41419_2025_7807_MOESM1_ESM.pdf-0-DUB_Gene
Genes (6): BAP1 BRCC3 USP10 USP14 USP20 USP42

Column: 41419_2025_7807_MOESM1_ESM.pdf-1-TRAF2
Genes (35): ASXL1 ATXN7L3 BAP1 JOSD2 OTUD1 PSMD14 RCE1 RIGI RIPK1 RPS27A TNFAIP3 TRAF2 UBB UBC UCHL1 UCHL3 USP10 USP12 USP13 USP16 USP18 USP19 USP2 USP20 USP22 USP3 USP34 USP36 USP48 USP49 USP5 USP51 VCPIP1 WDR48 ZC3H12A

Column: 41419_2025_7807_MOESM1_ESM.pdf-2-JOSD1
Genes (38): ADRM1 ATXN3 BABAM1 CYLD ENY2 IKBKG JOSD1 MAP3K7 MDM2 OTUB2 OTUD3 OTUD6B OTUD7A OTUD7B RCE1 RIPK1 TNFAIP3 TNIP1 UBB UBC USP15 USP2 USP21 USP25 USP26 USP3 USP33 USP37 USP38 USP44 USP46 USP49 USP6 USP9Y VCPIP1 WDR20 WDR48 ZRANB1

Column: 41419_2025_7807_MOESM1_ESM.pdf-3-USP21
Genes (37): ADRM1 ATXN3 ATXN7L3 BABAM1 CYLD FOXO4 MAP3K7 MYSM1 OTUB1 OTUD4 OTUD6B OTUD7B TANK UCHL3 UCHL5 USP1 USP11 USP12 USP15 USP17L2 USP18 USP19 USP25 USP28 USP34 USP37 USP38 USP4 USP44 USP5 USP6 USP7 USP8 USP9X WDR20 YOD1 ZRANB1

Column: 41419_2025_7807_MOESM1_ESM.pdf-4-USP33
Genes (27): BRCC3 EIF3F JOSD2 MYSM1 OTUB1 OTUB2 OTUD3 OTUD5 OTUD7A RPS27A TNIP1 TRAF6 USP1 USP11 USP16 USP22 USP24 USP26 USP30 USP36 USP46 USP47 USP48 USP51 USP8 USP9Y YOD1

Column: 41419_2025_7807_MOESM1_ESM.pdf-5-DUB_Gene
Genes (5): BRCC3 JOSD1 RCE1 UCHL3 USP6

Column: 41419_2025_7807_MOESM1_ESM.pdf-6-ASXL1
Genes (37): ADRM1 ATXN7L3 BRCC3 CYLD ENY2 JOSD2 MDM2 MYSM1 OTUB2 OTUD1 RCE1 RIPK1 RPS27A TP53 TRAF2 UBC UCHL3 USP14 USP16 USP18 USP20 USP22 USP25 USP28 USP3 USP30 USP34 USP36 USP37 USP4 USP42 USP46 USP49 USP5 USP6 YOD1 ZC3H12A

Column: 41419_2025_7807_MOESM1_ESM.pdf-7-PSMD14
Genes (34): ADRM1 ASXL1 ATXN3 CYLD FOXO4 MAP3K7 MYSM1 OTUD1 OTUD3 OTUD4 OTUD7B PSMD14 TP53 TRAF6 UBB UBC USP1 USP12 USP13 USP19 USP24 USP33 USP34 USP37 USP38 USP44 USP46 USP48 USP51 USP7 USP9Y VCPIP1 WDR20 YOD1

Column: 41419_2025_7807_MOESM1_ESM.pdf-8-USP49
Genes (33): ATXN7L3 BABAM1 BAP1 ENY2 IKBKG MAP3K7 OTUB1 OTUB2 OTUD6B OTUD7A RIPK1 TANK TNIP1 TRAF6 UCHL5 USP1 USP12 USP13 USP14 USP15 USP16 USP2 USP20 USP21 USP25 USP26 USP3 USP33 USP47 USP51 USP8 USP9Y ZRANB1

Column: 41419_2025_7807_MOESM1_ESM.pdf-9-EIF3F
Genes (29): BAP1 EIF3F IKBKG JOSD2 MDM2 OTUD3 OTUD5 OTUD6B OTUD7A RIGI RPS27A TANK TNFAIP3 TNIP1 UBB UCHL1 UCHL3 USP10 USP11 USP17L2 USP21 USP22 USP24 USP4 USP44 USP8 USP9X VCPIP1 WDR48
